Source: Rummagene, which extracts columns of genes from supplementary tables. Genes are given as human symbols even where the study used another organism, and not in the table's order.

Genes (9): AP4M1, FLT1, FTL, GRM3, LGALS3, PAF1, PCDH15, SNX14, ZAN
Column: 12863_2016_433_MOESM1_ESM.xlsx-Candidate_Variants-Gene

Paper: PMC5002145
